Gene lists read by software from the paper's tables and supplementary files (Rummagene). Names were converted to human gene symbols, whatever the organism studied; row order is not kept.

Genes (30): TP53, OBSCN, KMT2C, TTN, SP1, SMAD4, CTNNB1, SPOP, BRAF, PIK3CA, FAT3, EGFR, PIK3R2, PTEN, PLCB4, KMT2D, ROCK1, SPTA1, BRCA1, GLI1, APC, MUC17, LRP1B, UBC, HSPA8, HDAC3, RP1, MUC16, ATM, FOXA1
Column: 12859_2019_Article_2847.nxml--Genes
Caption: From Table **7**  Cociter analysis of top 30 prostate cancer driver genes identified by our methodTP53SPOPTTNFOXA1MUC16ATMCTNNB1OBSCNSPTA1MUC17PLCB4EGFRLRP1BBRCA1FAT3PIK3CAKMT2CPTENRP1PIK3R2UBCBRAFKMT2DSMAD4ROCK1HDAC3HSPA8GLI1APCSP1

Paper: PMC6518800
